Source: Rummagene, which extracts columns of genes from supplementary tables. Genes are given as human symbols even where the study used another organism, and not in the table's order.

Genes (5): MT-CO2, CYBB, IL6, TLR4, ATF3
Column: srep39735-s1.doc-0-Name
Caption: Supplementary Figures and Tables

Paper: PMC5177915
